Paper: PMC4067614
Gene lists read by software from the paper's tables and supplementary files (Rummagene). Names were converted to human gene symbols, whatever the organism studied; row order is not kept.

Column: srep05228-s8.xls-Overlap_Sugano-Unnamed_2
Caption: Supplementary InformationSupplementary table S7
Genes (45): ADGRG6 ANXA3 ARHGAP29 BCL3 CAPZA1 CENPF CHD4 CHP1 CLASP2 CRTAP DSP ERRFI1 FBXW7 FOXM1 G2E3 GPRC5A H2AC6 HSPA8 IDS KRT18 KRT19 LIMK2 MRPL42 MSX2 MYO6 NASP NUCKS1 RALBP1 RNF43 RPL23A RTN4 SERINC1 SERINC2 SLC2A3 SLC67A1 TBX3 TFAP2C TINAGL1 TM9SF4 TMEM88 UBE2V1 UPK2 VASN WWC3 ZMYM4

Column: srep05228-s4.xls-Differentially_expressed_genes-Unnamed_13
Caption: Supplementary InformationSupplementary table S3
Genes (313): ABAT ABHD5 ACTC1 ADAMTSL1 ADGRG6 AFP AHSG AKAP6 AMOT ANXA3 ANXA9 APOA1 APOA2 APOA4 APOC3 APOOL ARHGAP29 ARMCX4 ARPP19 ARPP21 ATP2B4 ATP5ME ATP6V0D2 B3GNT7 BCKDHA BCL3 BMAL2 BUB1 C6orf120 CALY CAMK2A CAMK2N1 CAMSAP3 CAPN1 CAPZA1 CARM1 CCN1 CCND1 CCZ1B CDK5R2 CENPF CFL1 CGA CHCHD2 CHD4 CHN1 CHP1 CITED4 CLASP2 CLDN10 CNOT11 COG2 COL1A2 COMMD3 COQ3 CRLS1 CRTAP CRY2 CSDE1 CSMD2 CTNNB1 CTSL CTSV DCN DDX23 DHTKD1 DLC1 DLGAP4 DLK1 DLX3 DLX5 DNAJB2 DNM1L DNPEP DSP DUT E2F1 EIF1 EIF3C EPAS1 ERBB2 ERRFI1 FAAP100 FABP1 FAH FAIM2 FBXL16 FBXW7 FGG FOXG1 FOXM1 FRZB FST FTL FUT8 G2E3 GABRP GATA3 GATD1 GM2A GNG3 GNG7 GNRH2 GPM6A GPR176 GPRC5A GRHL3 GRIN1 H1-0 H1-1 H1-2 H1-3 H2AC11 H2AC18 H2AC4 H2AC6 H3C1 H3C13 H4C16 HAND1 HAPLN1 HAS2 HESX1 HEY1 HIC2 HNRNPA0 HOPX HPCA HPGD HSPA8 HSPBP1 ID2 IDS INTS8 IRX2 JPT1 KAT7 KRT18 KRT19 KRT23 KRT7 LBH LCP1 LEFTY1 LGALS1 LGI4 LGR5 LIMK2 LPGAT1 LSR LY6E MANF MAP2 MAP3K10 MAP7D1 MAPK10 MARK4 MATR3 MEF2C MGP MIF MRPL42 MRPL45 MRPL52 MRPL54 MRPS30 MSX2 MUC3A MVD MYO6 NASP NDUFAB1 NDUFS3 NHSL3 NOL9 NOXA1 NPNT NRGN NRXN2 NSA2 NSD2 NTS NUCKS1 ODAM OMG OXA1L PACSIN1 PAIP1 PAK4 PALM2AKAP2 PBX2 PCP4 PDIA3 PEDS1-UBE2V1 PHYHIP PIM2 PLP1 PLSCR3 PNRC2 POLE4 POLR2A POLR2F POU2F1 PRDX1 PRNP PRP4K PRRT1 PRTG PSMA5 RAB34 RALBP1 RBM15B RBP4 RBX1 REN RESF1 REST RGS4 RNF43 RPL13 RPL23A RPL7A RPLP0 RPS24 RRAGC RRP36 RTN4 RUFY3 RUMY1 S100A11 SAMD14 SAP18 SCN2A SEC62 SELENON SERINC1 SERINC2 SERPINA1 SERPINF1 SGK1 SGPP1 SLC1A2 SLC2A3 SLC35A2 SLC44A2 SLC4A10 SLC67A1 SMAGP SMOC2 SNAP25 SON SOX7 SPARCL1 SPATA24 SRSF1 SSR4 STOM STON1 STS SUMO4 SV2B TACSTD2 TBC1D1 TBX3 TCEAL9 TCIM TESPA1 TFAP2A TFAP2C TINAGL1 TLL1 TM9SF4 TMEM127 TMEM248 TMEM54 TMEM88 TPI1 TRMT1L TSC22D4 TSR1 TTN TTR TXNIP TYW2 UBALD2 UBE2NL UBE2S UPK2 UQCRC1 UXS1 VASN VGLL1 VSNL1 VSTM2A WNT10B WNT6 WWC3 YAE1 YPEL2 ZBTB4 ZDHHC12 ZFP36L1 ZMIZ2 ZMYM4 ZNF114 ZNF385A ZNF428 ZNF516 ZNF675 ZNF737 ZNF830 ZSCAN2 ZWILCH
